Paper: PMC11792641
Source: Rummagene, which extracts columns of genes from supplementary tables. Genes are given as human symbols even where the study used another organism, and not in the table's order.

Column: dmso-18-283.nxml-Table_1-Gene
Genes (6): BDNF FTO LEP LEPR NPY POMC
